Paper: PMC12796608
Gene lists read by software from the paper's tables and supplementary files (Rummagene). Names were converted to human gene symbols, whatever the organism studied; row order is not kept.

Column: mmc1.docx-0-Gene_symbol
Genes (46): CXCR3, IRF1, GBP4, CCL4, CCL5, IFITM1, WARS1, IKZF3, CXCL11, TNFSF13B, CD3G, IFNG, IFNGR1, GBP1, CCL8, CTLA4, ICOS, TAP2, GBP5, CXCL10, ICAM1, IKZF1, CD8B, PRF1, FLT1, IL6, IRF2, GBP2, IDO2, CD8A, TAP1, CCL3, TIGIT, GBP3, IFIT2, IFNGR2, GZMB, STAT1, IDO1, CXCL9, IL6R, IKZF4, CCR5, CD3D, JAK3, LAG3
